Paper: PMC7013233
Gene lists read by software from the paper's tables and supplementary files (Rummagene). Names were converted to human gene symbols, whatever the organism studied; row order is not kept.

Column: mmc2.xlsx-MSCs-Ensembl_gene_id
Caption: 563 transcripts were differentially expressed upon senescence of MSCs and iMSCs, respectively (Figure 2B; **Table S1**)  Table S1. Differentially Expressed Transcripts upon Senescence of MSCs and iMSCs, Related to Figure 2
Genes (535): AAGAB ABHD16A ABHD5 ACAP2 ACAT1 ACAT2 ACBD6 ACOT9 ACP1 ACSL3 ACTA2 ACTN1 ACTN4 ADAM10 ADAM17 ADAMTS1 ADI1 ADM ADRM1 AHR AK1 AK3 ALAS1 ALDH7A1 ALYREF ANKRD28 ANP32A ANTXR2 AP3S1 APH1A APLP2 APPL1 ARFGEF2 ARHGAP12 ARHGDIA ARHGEF2 ARID5B ARIH2 ARMC9 ARNT ASS1 ATG9A ATP2A2 ATXN7L3 BAG1 BANF1 BCAP29 BDH2 BGN BICC1 BLTP1 BLVRA BMP1 BNIP3L BOD1 BRIX1 BTBD10 C1orf56 C6orf62 CA12 CAB39 CACYBP CALCOCO2 CAMK2D CAPN1 CARS2 CASP4 CCDC167 CCDC80 CCNDBP1 CCPG1 CCZ1 CD46 CD68 CD9 CD99L2 CDC42BPA CDK17 CDK5RAP2 CEMIP CEP57 CEP63 CERS5 CERT1 CFH CHD8 CHMP2B CHMP3 CHPT1 CIBAR1 CIRSR CLIP4 CLU CMTR1 CNDP2 COA8 COL11A1 COLGALT1 COPE COQ5 COX17 CPD CPQ CRTAP CSNK1E CSRP1 CTHRC1 CTSB CWC22 CYBRD1 CYTH2 CZIB DCAF13 DCUN1D4 DDAH1 DHRS3 DHX38 DIPK1A DNAJC11 DNAJC2 DNM1L DNM2 DOCK11 DPP4 DPP8 DPY30 DPYD DRAM1 DRAM2 DSE DUT DYNC2H1 EAPP ECH1 EDEM2 EFEMP1 EHMT2 EIF1AX EIF2B4 EIF5B ELL2 ELMOD2 ELP3 EMC1 EMC9 ENG ENPP1 ERCC1 ERP29 ETFDH FADS3 FAH FAM162A FAM177A1 FAM204A FAM91A1 FARSA FARSB FBLN5 FHIP2A FNTA FOCAD FST FUBP3 GALNT10 GALNT5 GATC GCLM GFM1 GGCX GLT8D2 GLUL GNG12 GOLPH3 GOLT1B GOSR1 GOSR2 GOT1 GPBP1 GPX1 GSDME GSR GSTA4 GTF2A2 GTF2B GTPBP4 HDAC1 HGS HIBADH HINT2 HLTF HNRNPUL2 HPF1 HSDL2 HSPH1 HTATSF1 IBTK IDE IDH1 IFNGR1 IFT20 IFT22 IFT74 IFTAP IGF2BP2 IGFBP6 IL6ST IMPDH1 INPPL1 INTS10 INTS6 IPO11 IRAK1 IST1 KANK2 KATNA1 KCNK2 KCTD3 KDM4A KLHDC2 KMT5A KPNA1 KPNA4 KRR1 LAMA4 LAMTOR1 LASP1 LIMS1 LPAR1 LRRC59 LSM1 LXN LY6E MACROH2A1 MAGT1 MAN1A1 MAN2A1 MANBA MAP2K2 MAP3K20 MAPRE1 MAZ MBD2 MCRS1 MED4 MED8 MEDAG MESD MICAL2 MIF MIX23 MKRN1 MKRN2 MLF2 MOCS2 MORC4 MOXD1 MPC2 MPDZ MRPL1 MRPL15 MRPL9 MRPS18B MRPS18C MRPS33 MRPS7 MRPS9 MT1E MTERF2 MTHFD1 MTMR2 MYCBP2 MYH10 MYH9 MYL9 MYO1E NADSYN1 NAGK NDRG1 NDUFA2 NDUFA7 NDUFS3 NEDD4 NELFCD NFKB1 NFYB NOB1 NOC3L NOP16 NPEPPS NPM3 NQO1 NR3C1 NSFL1C NSUN2 NUP205 NUP54 OGT OTUB1 OXA1L OXSR1 PABPN1 PAICS PALLD PARN PARP4 PCID2 PCOLCE2 PCSK7 PDHA1 PDLIM7 PES1 PFDN6 PFKM PHF11 PHKB PIGK PLAA PLOD3 PLPBP PMM2 PMPCA POFUT2 POLR2L PPFIA1 PPHLN1 PPIL3 PPP1CB PPP2R5C PPP3CB PPP4R2 PPP4R3B PPP5C PRCP PREPL PRIM2 PRKD3 PRPF19 PRSS23 PSMB8 PSME3IP1 PSME4 PSMG1 PTBP1 PTDSS1 PTEN PTK2 PTK7 PTMS PTOV1 PTPA PTPN2 RAB1A RAB3GAP2 RAB5A RABL6 RALB RALGPS2 RAVER2 RBCK1 RBM5 RBMS1 RBPJ RCAN1 RECK REEP3 RETSAT RGS10 RHOBTB2 RHOBTB3 RMDN1 RNF214 RNPEP RO60 RPF2 RPL26L1 RPP30 RPS6KA2 RRAS RSRC1 RSRC2 RUFY1 S100A10 SAFB SCAF11 SCRG1 SCRN1 SDCCAG8 SDHD SEC22B SEC63 SEM1 SEPHS1 SEPTIN7 SERPINF1 SETX SF3A1 SFRP4 SFT2D1 SH3KBP1 SIRAL1 SKIC2 SLC12A4 SLC25A1 SLC25A39 SLC39A14 SLC44A1 SLC71A1 SLMAP SMAD2 SMC3 SMIM7 SMN1 SMN2 SMU1 SNX13 SNX19 SNX32 SPART SPATA21 SPATS2L SPECC1L SPG11 SPOP SQLE SRI SRPX SRRT SRSF5 SSR1 STARD3NL STRADB STX12 STX4 STX8 STYXL1 SUCLG2 SUMF1 SUPT5H SWI5 TAF10 TAF12 TAGLN TAX1BP1 TBC1D15 TBC1D9B TBCK TCAIM TCEAL4 TCTN1 TGFB1I1 THOC5 TIMM8B TIPRL TLK2 TM4SF1 TMED3 TMEM106B TMEM106C TMEM123 TMEM126B TMEM14A TMEM14B TMEM165 TMEM214 TMEM223 TMEM256 TMF1 TMTC1 TMX3 TNFRSF10B TNS1 TOMM22 TOP1 TOR1AIP1 TP53I3 TPD52L1 TPM1 TPM2 TPRKB TRA2B TRPM7 TSLIG3A TSPAN31 TSPAN4 TSR1 TUBA1A TUSC3 TXLNA TXN2 UBA6 UBE2D2 UBE2E1 UBE2J2 UBE2L6 UBE4A UBR2 UBR3 UBTF UBXN11 UBXN4 UCHL3 UCK2 UFL1 UGGT2 UQCR11 URI1 USP25 USP3 USP4 USP48 UTP18 VASP VBP1 VIPAS39 VIRMA VPS29 VPS35L VPS39 VPS41 VPS8 WASHC2A WASHC2C WDR45 WDR45B WDR75 WDR82 WDR83OS WTAP ZBTB38 ZFAND6 ZMYND11 ZNF277 ZNHIT3 ZYX

Column: mmc2.xlsx-MSCs-Symbol
Genes (537): AAGAB ABHD16A ABHD5 ACAP2 ACAT1 ACAT2 ACBD6 ACOT9 ACP1 ACSL3 ACTA2 ACTN1 ACTN4 ADAM10 ADAM17 ADAMTS1 ADI1 ADM ADRM1 AHR AK1 AK3 ALAS1 ALDH7A1 ALYREF ANKRD28 ANP32A ANTXR2 AP3S1 APH1A APLP2 APPL1 ARFGEF2 ARHGAP12 ARHGDIA ARHGEF2 ARID5B ARIH2 ARMC9 ARNT ASS1 ATG9A ATP2A2 ATXN7L3 BAG1 BANF1 BCAP29 BDH2 BGN BICC1 BLTP1 BLVRA BMP1 BNIP3L BOD1 BRIX1 BTBD10 C1orf56 C6orf62 CA12 CAB39 CACYBP CALCOCO2 CAMK2D CAPN1 CARS2 CASP4 CCDC167 CCDC80 CCNDBP1 CCPG1 CCZ1 CD46 CD68 CD9 CD99L2 CDC42BPA CDK17 CDK5RAP2 CEMIP CEP57 CEP63 CERS5 CERT1 CFH CHD8 CHMP2B CHMP3 CHPT1 CIBAR1 CIRSR CLIP4 CLU CMTR1 CNDP2 COA8 COL11A1 COLGALT1 COPE COQ5 COX17 CPD CPQ CRTAP CSNK1E CSRP1 CTHRC1 CTSB CWC22 CYBRD1 CYTH2 CZIB DCAF13 DCUN1D4 DDAH1 DHRS3 DHX38 DIPK1A DNAJC11 DNAJC2 DNM1L DNM2 DOCK11 DPP4 DPP8 DPY30 DPYD DRAM1 DRAM2 DSE DUT DYNC2H1 EAPP ECH1 EDEM2 EFEMP1 EHMT2 EIF1AX EIF2B4 EIF5B ELL2 ELMOD2 ELP3 EMC1 EMC9 ENG ENPP1 ERCC1 ERP29 ETFDH FADS3 FAH FAM162A FAM177A1 FAM204A FAM91A1 FARSA FARSB FBLN5 FHIP2A FNTA FOCAD FST FUBP3 GALNT10 GALNT5 GATC GCLM GFM1 GGCX GLT8D2 GLUL GNG12 GOLPH3 GOLT1B GOSR1 GOSR2 GOT1 GPBP1 GPX1 GSDME GSR GSTA4 GTF2A2 GTF2B GTPBP4 HDAC1 HGS HIBADH HINT2 HLTF HNRNPUL2 HPF1 HSDL2 HSPH1 HTATSF1 IBTK IDE IDH1 IFNGR1 IFT20 IFT22 IFT74 IFTAP IGF2BP2 IGFBP6 IL6ST IMPDH1 INPPL1 INTS10 INTS6 IPO11 IRAK1 IST1 KANK2 KATNA1 KCNK2 KCTD3 KDM4A KLHDC2 KMT5A KPNA1 KPNA4 KRR1 LAMA4 LAMTOR1 LASP1 LIMS1 LPAR1 LRRC59 LSM1 LXN LY6E MACROH2A1 MAGT1 MAN1A1 MAN2A1 MANBA MAP2K2 MAP3K20 MAPRE1 MAZ MBD2 MCRS1 MED4 MED8 MEDAG MESD MICAL2 MIF MIX23 MKRN1 MKRN2 MLF2 MOCS2 MORC4 MOXD1 MPC2 MPDZ MRPL1 MRPL15 MRPL9 MRPS18B MRPS18C MRPS33 MRPS7 MRPS9 MT-ND6 MT1E MTERF2 MTHFD1 MTMR2 MYCBP2 MYH10 MYH9 MYL9 MYO1E NADSYN1 NAGK NBL1 NDRG1 NDUFA2 NDUFA7 NDUFS3 NEDD4 NELFCD NFKB1 NFYB NOB1 NOC3L NOP16 NPEPPS NPM3 NQO1 NR3C1 NSFL1C NSUN2 NUP205 NUP54 OGT OTUB1 OXA1L OXSR1 PABPN1 PAICS PALLD PARN PARP4 PCID2 PCOLCE2 PCSK7 PDHA1 PDLIM7 PES1 PFDN6 PFKM PHF11 PHKB PIGK PLAA PLOD3 PLPBP PMM2 PMPCA POFUT2 POLR2L PPFIA1 PPHLN1 PPIL3 PPP1CB PPP2R5C PPP3CB PPP4R2 PPP4R3B PPP5C PRCP PREPL PRIM2 PRKD3 PRPF19 PRSS23 PSMB8 PSME3IP1 PSME4 PSMG1 PTBP1 PTDSS1 PTEN PTK2 PTK7 PTMS PTOV1 PTPA PTPN2 RAB1A RAB3GAP2 RAB5A RABL6 RALB RALGPS2 RAVER2 RBCK1 RBM5 RBMS1 RBPJ RCAN1 RECK REEP3 RETSAT RGS10 RHOBTB2 RHOBTB3 RMDN1 RNF214 RNPEP RO60 RPF2 RPL26L1 RPP30 RPS6KA2 RRAS RSRC1 RSRC2 RUFY1 S100A10 SAFB SCAF11 SCRG1 SCRN1 SDCCAG8 SDHD SEC22B SEC63 SEM1 SEPHS1 SEPTIN7 SERPINF1 SETX SF3A1 SFRP4 SFT2D1 SH3KBP1 SIRAL1 SKIC2 SLC12A4 SLC25A1 SLC25A39 SLC39A14 SLC44A1 SLC71A1 SLMAP SMAD2 SMC3 SMIM7 SMN1 SMN2 SMU1 SNX13 SNX19 SNX32 SPART SPATA21 SPATS2L SPECC1L SPG11 SPOP SQLE SRI SRPX SRRT SRSF5 SSR1 STARD3NL STRADB STX12 STX4 STX8 STYXL1 SUCLG2 SUMF1 SUPT5H SWI5 TAF10 TAF12 TAGLN TAX1BP1 TBC1D15 TBC1D9B TBCK TCAIM TCEAL4 TCTN1 TGFB1I1 THOC5 TIMM8B TIPRL TLK2 TM4SF1 TMED3 TMEM106B TMEM106C TMEM123 TMEM126B TMEM14A TMEM14B TMEM165 TMEM214 TMEM223 TMEM256 TMF1 TMTC1 TMX3 TNFRSF10B TNS1 TOMM22 TOP1 TOR1AIP1 TP53I3 TPD52L1 TPM1 TPM2 TPRKB TRA2B TRPM7 TSLIG3A TSPAN31 TSPAN4 TSR1 TUBA1A TUSC3 TXLNA TXN2 UBA6 UBE2D2 UBE2E1 UBE2J2 UBE2L6 UBE4A UBR2 UBR3 UBTF UBXN11 UBXN4 UCHL3 UCK2 UFL1 UGGT2 UQCR11 URI1 USP25 USP3 USP4 USP48 UTP18 VASP VBP1 VIPAS39 VIRMA VPS29 VPS35L VPS39 VPS41 VPS8 WASHC2A WASHC2C WDR45 WDR45B WDR75 WDR82 WDR83OS WTAP ZBTB38 ZFAND6 ZMYND11 ZNF277 ZNHIT3 ZYX

Column: mmc2.xlsx-iMSCs-Ensembl_gene_id
Genes (497): AAGAB AAMDC AARSD1 AATF ABR ACACA ACADM ACAT2 ACIN1 ACSL3 ACTL6A ADAM17 ADK ADSL AHCYL1 AIDA AIMP1 AK6 ALAS1 ALCAM ALG1 ALG8 ANKIB1 ANKRD28 APH1A APPBP2 ARFGAP2 ARFGEF1 ARIH2 ARL1 ARL8B ARMCX2 ARPC1B ASS1 ATG13 ATP11B ATP11C ATP1B3 ATP2B1 ATP6AP1 ATRX ATXN7L3 AVEN AZI2 BABAM2 BAZ2B BCAP29 BIVM-ERCC5 BMI1 BNIP3L BRI3 BRMS1 BROX BTAF1 C12orf75 C19orf53 CACYBP CALCOCO2 CAMTA1 CAPG CAPZA2 CBX5 CCAR2 CCNB1IP1 CCNC CCNH CD2BP2 CD99L2 CDC26 CDC34 CDC5L CDK17 CDKN1A CELF1 CETN2 CFAP36 CHD1 CHD1L CHURC1-FNTB CIBAR1 CLPTM1 CLTB CMAS CNDP2 CNIH1 CNPY2 CNPY3 COG1 COG6 COL16A1 COL5A3 COMMD6 COPRS COPZ2 CORO1B COX8A CPA4 CPE CPQ CPSF6 CRABP2 CRIM1 CRNKL1 CSNK2A1 CTR9 CWC22 CYB5R3 CYC1 CYP20A1 CYTH2 DARS1 DCTN3 DCTN4 DDRGK1 DDX18 DDX49 DDX56 DHX29 DHX38 DIMT1 DLG5 DNAJB6 DNAJC11 DPP8 DPY30 DPYSL3 DYM DYNC1LI2 EAPP ECE1 ECH1 EFEMP1 EIF2B3 EIF2B4 EIF2S1 EIF4EBP1 EIF5B ELOC ELP1 EMC1 EML4 ERBB2 ERBIN ERCC1 ERI3 ETV5 EXOC4 FABP3 FAM114A2 FAM177A1 FLOT1 FNDC3B FNTA FOXP1 GATC GBA1 GFUS GLOD4 GLRX GLT8D2 GNL2 GOLGA2 GOLGA4 GOLT1B GOSR1 GSR GTF2B GTF3C3 GTPBP4 GULP1 GYG1 GYPC HBS1L HEXA HLTF HMGCS1 HMGN3 HPF1 HSPH1 HTATSF1 IBTK IDE IDH3G IFNGR2 IFT57 IFTAP IL13RA1 INPP5A INTS10 INTS3 INTS6 IST1 ITGA4 ITM2B JMJD1C KDM5C KGD4 KIF2A KIRREL1 KITLG KRT8 KYAT3 LAMTOR4 LDLR LGMN LGR4 LIMA1 LMBRD1 LOC102724594 LSM1 LUC7L2 LY6E LZIC MACROH2A1 MAGED4 MAGED4B MAP3K20 MAP4K3 MARCHF7 MAT2B MAZ MED4 MED8 MFAP4 MFN1 MIA2 MIB1 MICU1 MIX23 MPDZ MRNIP MRPL1 MRPL15 MRPL42 MRPL9 MRPS10 MRPS18A MRPS7 MRPS9 MSMO1 MSMP MTX2 MUS81 MYG1 MYO10 NADK2 NBN NDUFB5 NDUFB6 NDUFB7 NDUFB8 NDUFS1 NDUFS2 NDUFS8 NECTIN2 NEK6 NEK7 NEMF NENF NEXN NIPSNAP1 NIPSNAP2 NKAPD1 NOB1 NOP16 NPEPPS NUDCD2 NUP133 NUP205 NUP54 ODF2L OGA ORC3 ORMDL2 OXCT1 OXSR1 PAFAH1B2 PARK7 PARL PARVA PDCD11 PDCD6 PDHA1 PDLIM5 PDLIM7 PDZD11 PEBP1 PES1 PET100 PFDN6 PGM1 PHC2 PIGB PIK3C3 PINK1 PLCG1 PLEKHO1 PMM2 PMPCA POFUT2 POLR2J POLR2K POLR3D PPFIA1 PPHLN1 PPIG PPIL3 PPP2CA PPP2R3C PPP3CB PPP4R2 PPP5C PREP PREPL PRKAR2A PRKCI PRKD3 PRKRA PRPF18 PRPF39 PSMD11 PSME4 PTBP1 PTEN PTK2 PTK7 PTOV1 PTP4A2 PTPMT1 PTPN13 PTPRM PTX3 PYGL RAB21 RABGAP1 RABGGTB RABL6 RALBP1 RALY RB1CC1 RBM17 RBM22 RC3H2 RDH11 REEP5 RFTN1 RFXANK RHOQ RIC1 RNF13 RNF130 RNF213 RNF41 RNH1 RNPS1 ROBO1 RPF2 RPL22L1 RPL7L1 RPP30 RRAS2 RSPRY1 RUFY1 S100A4 SAR1A SAT2 SEC24A SEC24B SELENOM SEM1 SEMA3C SERP1 SETD3 SIRT2 SKIC8 SKP2 SLC12A4 SLC25A1 SLC25A24 SLC25A39 SLC30A5 SLC30A9 SLC71A1 SLMAP SMAD2 SMAP1 SMARCAD1 SMARCE1 SMC4 SMC5 SMC6 SMU1 SNAP23 SNRPD3 SNURF SNX4 SPG21 SPOP SPTBN1 SRI SRPRB SRSF11 SSR1 STAG2 STARD3NL STK24 STRADB STX10 STYXL1 SUCLG2 SUCO SURF1 SVIL SYNC TADA3 TAF9 TATDN1 TBC1D23 TBC1D9 TBC1D9B TBCB TCEAL4 TCF12 TCTN3 TECR THBS2 THRAP3 TIA1 TIMM8B TIMMDC1 TIPRL TM7SF3 TMEM106B TMEM230 TMEM33 TMEM50B TMEM59 TNC TNFRSF10D TOMM70 TPRKB TRA2B TRAK2 TRAM2 TRAPPC11 TRIM22 TRIM37 TSG101 TSPAN3 TTI2 TUBB3 TXLNA TXNDC17 U2AF1 UBA6 UBAC1 UBE2L3 UBE2Z UBE4A UBR3 UBXN4 UBXN6 UCHL3 UCK2 UGGT2 URI1 USP11 USP16 USP33 USP39 USP48 UTP6 UTRN VASP VBP1 VIPAS39 VIRMA VPS26A VPS4B WAC WDFY1 WDFY3 WDR11 WDR45B WDR82 WSB2 WWTR1 YES1 YIPF2 YIPF5 ZC3H11A ZC3H14 ZC3H7A ZNF277 ZNHIT3 ZRANB2 ZYX

Column: mmc2.xlsx-iMSCs-Symbol
Genes (502): AAGAB AAMDC AARSD1 AATF ABR ACACA ACADM ACAT2 ACIN1 ACSL3 ACTL6A ADAM17 ADK ADSL AHCYL1 AIDA AIMP1 AK6 ALAS1 ALCAM ALG1 ALG8 ANKIB1 ANKRD28 APH1A APPBP2 ARFGAP2 ARFGEF1 ARIH2 ARL1 ARL8B ARMCX2 ARPC1B ASS1 ATG13 ATP11B ATP11C ATP1B3 ATP2B1 ATP6AP1 ATRX ATXN7L3 AVEN AZI2 BABAM2 BAZ2B BCAP29 BIVM-ERCC5 BMI1 BNIP3L BRI3 BRMS1 BROX BTAF1 C12orf75 C19orf53 CACYBP CALCOCO2 CAMTA1 CAPG CAPZA2 CBX5 CCAR2 CCNB1IP1 CCNC CCNH CD2BP2 CD99L2 CDC26 CDC34 CDC5L CDK17 CDKN1A CELF1 CETN2 CFAP36 CHD1 CHD1L CHURC1-FNTB CIBAR1 CLPTM1 CLTB CMAS CNDP2 CNIH1 CNPY2 CNPY3 COG1 COG6 COL16A1 COL5A3 COMMD6 COPRS COPZ2 CORO1B COX8A CPA4 CPE CPQ CPSF6 CRABP2 CRIM1 CRNKL1 CSNK2A1 CTR9 CWC22 CYB5R3 CYC1 CYP20A1 CYTH2 DARS1 DCTN3 DCTN4 DDRGK1 DDX18 DDX49 DDX56 DHX29 DHX38 DIMT1 DLG5 DNAJB6 DNAJC11 DPP8 DPY30 DPYSL3 DYM DYNC1LI2 EAPP ECE1 ECH1 EFEMP1 EIF2B3 EIF2B4 EIF2S1 EIF4EBP1 EIF5B ELOC ELP1 EMC1 EML4 ERBB2 ERBIN ERCC1 ERI3 ETV5 EXOC4 FABP3 FAM114A2 FAM177A1 FLOT1 FNDC3B FNTA FOXP1 GATC GBA1 GFUS GLOD4 GLRX GLT8D2 GNL2 GOLGA2 GOLGA4 GOLT1B GOSR1 GSR GTF2B GTF3C3 GTPBP4 GULP1 GYG1 GYPC HBS1L HEXA HLTF HMGCS1 HMGN3 HPF1 HSPH1 HTATSF1 IBTK IDE IDH3G IFNGR2 IFT57 IFTAP IL13RA1 INPP5A INTS10 INTS3 INTS6 IST1 ITGA4 ITM2B JMJD1C KDM5C KGD4 KIF2A KIRREL1 KITLG KRT8 KYAT3 LAMTOR4 LDLR LGMN LGR4 LIMA1 LMBRD1 LOC102724594 LSM1 LUC7L2 LY6E LZIC MACROH2A1 MAGED4 MAGED4B MAP3K20 MAP4K3 MARCHF7 MAT2B MAZ MED4 MED8 MFAP4 MFN1 MIA2 MIB1 MICU1 MIX23 MPDZ MRNIP MRPL1 MRPL15 MRPL42 MRPL9 MRPS10 MRPS18A MRPS7 MRPS9 MSMO1 MSMP MT-CO1 MT-CO3 MT-CYB MT-ND5 MTX2 MUS81 MYG1 MYO10 NADK2 NBN NDUFB5 NDUFB6 NDUFB7 NDUFB8 NDUFS1 NDUFS2 NDUFS8 NECTIN2 NEK6 NEK7 NEMF NENF NEXN NIPSNAP1 NIPSNAP2 NKAPD1 NOB1 NOP16 NPEPPS NUDCD2 NUP133 NUP205 NUP54 ODF2L OGA ORC3 ORMDL2 OXCT1 OXSR1 PAFAH1B2 PARK7 PARL PARVA PDCD11 PDCD6 PDHA1 PDLIM5 PDLIM7 PDZD11 PEBP1 PES1 PET100 PFDN6 PGM1 PHC2 PIGB PIK3C3 PINK1 PLCG1 PLEKHO1 PMM2 PMPCA POFUT2 POLR2J POLR2K POLR3D PPFIA1 PPHLN1 PPIG PPIL3 PPP2CA PPP2R3C PPP3CB PPP4R2 PPP5C PREP PREPL PRKAR2A PRKCI PRKD3 PRKRA PRPF18 PRPF39 PRRC2B PSMD11 PSME4 PTBP1 PTEN PTK2 PTK7 PTOV1 PTP4A2 PTPMT1 PTPN13 PTPRM PTX3 PYGL RAB21 RABGAP1 RABGGTB RABL6 RALBP1 RALY RB1CC1 RBM17 RBM22 RC3H2 RDH11 REEP5 RFTN1 RFXANK RHOQ RIC1 RNF13 RNF130 RNF213 RNF41 RNH1 RNPS1 ROBO1 RPF2 RPL22L1 RPL7L1 RPP30 RRAS2 RSPRY1 RUFY1 S100A4 SAR1A SAT2 SEC24A SEC24B SELENOM SEM1 SEMA3C SERP1 SETD3 SIRT2 SKIC8 SKP2 SLC12A4 SLC25A1 SLC25A24 SLC25A39 SLC30A5 SLC30A9 SLC71A1 SLMAP SMAD2 SMAP1 SMARCAD1 SMARCE1 SMC4 SMC5 SMC6 SMU1 SNAP23 SNRPD3 SNURF SNX4 SPG21 SPOP SPTBN1 SRI SRPRB SRSF11 SSR1 STAG2 STARD3NL STK24 STRADB STX10 STYXL1 SUCLG2 SUCO SURF1 SVIL SYNC TADA3 TAF9 TATDN1 TBC1D23 TBC1D9 TBC1D9B TBCB TCEAL4 TCF12 TCTN3 TECR THBS2 THRAP3 TIA1 TIMM8B TIMMDC1 TIPRL TM7SF3 TMEM106B TMEM230 TMEM33 TMEM50B TMEM59 TNC TNFRSF10D TOMM70 TPRKB TRA2B TRAK2 TRAM2 TRAPPC11 TRIM22 TRIM37 TSG101 TSPAN3 TTI2 TUBB3 TXLNA TXNDC17 U2AF1 UBA6 UBAC1 UBE2L3 UBE2Z UBE4A UBR3 UBXN4 UBXN6 UCHL3 UCK2 UGGT2 URI1 USP11 USP16 USP33 USP39 USP48 UTP6 UTRN VASP VBP1 VIPAS39 VIRMA VPS26A VPS4B WAC WDFY1 WDFY3 WDR11 WDR45B WDR82 WSB2 WWTR1 YES1 YIPF2 YIPF5 ZC3H11A ZC3H14 ZC3H7A ZNF277 ZNHIT3 ZRANB2 ZYX
